Paper: PMC6880934
Source: Rummagene, which extracts columns of genes from supplementary tables. Genes are given as human symbols even where the study used another organism, and not in the table's order.

Column: NIHMS1542708-supplement-6.xlsx-Filtered_Annotated_Fusions_Expr-Gene1
Caption: contain ETV6 (27%; 88% of these partner with RUNX1), PAX5 (18%), and CRLF2 (6%) (**Table S5**)
Genes (371): PTMA, SLIT3, PIP4K2B, PARD3, TSN, RND3, IFRD1, WWC1, GCN1, IL15, SPRED1, CX3CL1, RNF111, SAV1, NBAS, TOMM40, MAP4, CHAF1A, CALCOCO1, GOLM1, ABR, RAB3IP, COL1A1, TUBA1A, CD99, SSX3, EGLN1, TBCCD1, ZFPM2, STX8, FER, ACTA2, ZNF721, GOLGA6A, SMAP1, SPATS2L, IKZF1, IGF1R, GLIPR2, TSLIG2, GABRP, SPIDR, RUNX1, POU5F1, TPRX1, ENAM, LTBP2, MORF4L1, NCOR2, TAL1, ELL, RPL13A, METTL2B, GOSR1, PCDHA7, COL1A2, GLS, PABIR3, TLK1, PARP8, HSPH1, SSX2, KNTC1, DAND5, DDX1, NUP85, CRLF2, AFF1, ABL1, CALB1, TBC1D4, PRPF40A, TMSB4X, PALMD, USP34, CRYGS, WT1, CT45A2, EWSR1, HLA-C, RPS29, ETV6, EEF1A1, CSTF3, RORC, P2RY8, ADAMTS3, WDR35, CERS6, USP22, SMN2, GNAZ, NFIC, MTR, YARS1, WWP2, CKLF, RCC1, SLC38A9, DOK6, E2F4, CBX5, ENPP1, NDE1, EMC3, CCNI, SUPT6H, NUCLEOLIN, ASPSCR1, IFITM3, NSUN7, SRSF7, TFE3, ATF7IP, RPL39L, SUGT1, HSPA4, LTBP1, XYLT1, DARS1, ZCCHC7, GADD45GIP1, PPP2R1B, CAPN10, MAML3, EFCAB7, NIPBL, ANKMY1, DPRX, SND1, CPE, POLD1, ROCK2, CAMTA1, ADAM10, ANP32A, SLCO5A1, CIC, ORAI1, SSX4, MACF1, CT45A6, LRRC37A2, ADM2, BRD4, LENG1, PDHX, SUFU, NUP214, SMN1, STIP1, RB1, IFITM1, EHBP1, SH3BGRL, IGH, PTEN, PIGU, CCDC198, FAM222B, YPEL5, AFAP1L2, FOXN3, MSRA, S100A16, ANP32B, DDX5, NAIP, GRIP2, WDR72, HIPK3, RNF135, PRKG2, CLEC2D, TYRO3, GNG4, ZNF736, HNRNPA2B1, FOXO1, ABI2, CPSF6, BRD2, MAML2, ITCH, ATMIN, NFIA, CYB5A, TUBA1B, CUX1, TP53, DOCK8, MAST2, PDS5B, YIPF4, CT45A5, FLI1, NR4A2, CNOT2, HSP90AB1, RCSD1, ZFP91, HOXC10, NRXN3, PCDHGA1, TIMM23B, SCGB3A2, KIF3A, HLA-A, TCF3, PALD1, FARP2, DNAAF2, MAGT1, CFAP54, IGF2, TMEM38B, MATR3, TNR, SRPK2, AVEN, CDH19, PCNX2, TATDN1, HSP90AA1, REC114, ZNF726, BLOC1S4, BCR, KCNN2, ALDH1A2, SUGP2, SWAP70, CT45A1, LSAMP, PLEKHG2, CXCR4, LOC102724971, USP28, NBEAL1, PIK3CD, FUT1, LMAN2, MT-CO3, ZNF536, FRG1, C1RL, CCDC146, VPS13D, BRME1, PIH1D2, ARHGEF4, MYO10, ANKRD17, NSUN4, EIF3H, SET, COL11A1, TET3, BAZ2B, TBC1D8B, BZW1, PSMC3, OCLN, MT-ND6, C2CD3, HECW2, TMEM107, PSPC1, CAPZA2, LRRC37A, VSTM4, KMT2A, AIG1, AUTS2, EYS, ATPSCKMT, RAB2A, LYPLA1, LRRC37A3, ISM1, EBF1, CBFA2T2, ALKBH6, RPS3A, PLEKHG1, SIX1, TAPBP, CNPY3, FAM227B, TTYH1, WDFY2, PAX5, PPP2R5C, MAP4K4, TMEM182, ZNF66, QKI, JARID2, NSD1, MYO1C, SSX4B, PCDHA8, ACADSB, SLC35F5, CDKN2B, AMDHD1, ARID1B, RARS2, GAPDH, BLOC1S6, CHD3, EYA1, MBOAT2, CFI, DTNBP1, CFAP300, ABHD12B, HNRNPUL1, MATN2, ATP8A1, DGKD, DUSP4, PTPRC, ATF1, DDX27, CALM2, COG2, FBXO22, HOXB9, DNM2, SSBP2, EP400, HNRNPA1, PPIL3, SH3D19, JAK2, LEPROT, KANSL1, PARP15, MYH10, CNTNAP5, CLASP1, SRCIN1, MIGA1, FAF1, PAX3, SLC25A16, PBX1, TSFM, WLS, HMGB2, NIFK, ISLR2, SLC36A2, LMO1, GID4, TSPAN11, LCOR, ANAPC1, CTBS, FZD7, FSTL4, ILF3, CREBZF, DPY19L3, P3H3, SLC16A1, TFPI, LATS2, ANKRD36C, HINFP

Column: NIHMS1542708-supplement-6.xlsx-Filtered_Annotated_Fusions_Expr-Gene2
Caption: contain ETV6 (27%; 88% of these partner with RUNX1), PAX5 (18%), and CRLF2 (6%) (**Table S5**)
Genes (401): CMYA5, RPS15A, LIPG, WDR55, UBE2D2, RNF111, TTC27, PLEKHB1, ZNF780B, SEZ6, USP43, VPS72, LRP1, RAB3IP, GNA11, CLASP1, ERICH5, NUSAP1, KIAA1328, LENG8, PDPR, RBMS1, PCDHGA8, PPARD, ADAMTS14, DISP1, RCAN3, TFE3, NPM1, NUTM1, PAX3, TVP23B, TSN, ECHDC1, UPK1B, BIRC2, HMGB2, EEF1AKMT1, ANP32E, NUP62CL, TMEM71, AFF3, SNX5, VPREB1, TRAPPC8, SCARA3, GIPC2, SERPING1, NUP35, ATF1, DDX1, WRAP53, PDGFRB, MPHOSPH8, GTF2H2C, ENTHD1, CFTR, FXR2, DUX4, CLVS1, SLC44A1, HLA-B, CLEC2D, BORCS5, CDCP2, LRRC37A3, SMYD3, PLCB1, MRPS31, IGH, LYN, ARMC7, EP400, FOXO1, TMEM38B, SATB2, RORA, ACIN1, RD3, IGSF1, ZMAT4, DNAAF2, NHP2, HPCAL1, PCDHGC3, SLC35F2, SPAG17, CHMP1A, PI4KA, NAIP, SLC7A1, CYRIA, WDR62, PPIAL4F, AFDN, AFF1, KRT85, CASTOR2, FER, CSTF3, SLC15A2, NIFK, NRDC, GNG5B, PTMA, DNAAF11, DPRX, POLR1D, DNAJC25-GNG10, ZC2HC1A, PMS2, PTMS, SLC4A1AP, PRKN, C14orf39, SUPT20H, COL1A2, CNOT4, ASPSCR1, EHMT2, HORMAD1, ITGB3BP, RUNX1, CALR, PSPC1, PCDHGB4, PRKCQ, INSL4, NCOR2, HSP90AA1, TNR, PELP1, SCARB2, PCDHGA4, PBX1, MNAT1, TBC1D5, LRRC9, CFAP52, CRLF2, ASF1B, MYEF2, RAB3GAP1, FRG1, MEGF6, EML5, CLTA, P2RY8, HPCA, NOTCH2NLA, AOPEP, PLGLB1, ATF7IP, SPIDR, PCLO, NOL4L, BEND2, SEMA6A, TCF3, COBL, GYPE, MKRN3, TMEM130, EPS15, SHD, CSF1R, GPNMB, MCFD2, ACOT7, PCDHGA6, TYW1, IFITM1, ADAMTS3, TOM1L2, PLGLB2, IFITM2, PCDHAC1, CDH13, GSK3A, GOSR1, MAPK1, SYNC, ZNF346, ZNF730, C4BPB, ATF7, AUTS2, EIF5B, MCTS1, S100A16, IVNS1ABP, RETREG2, BDH1, PIGU, LUZP2, RUVBL2, TCEA1, ADCY3, LPIN1, RPL14, FOXN1, IQCH, AGMO, NELL2, HOXC6, MEF2C, DGKB, ABCA9, TCL1B, CFAP144, ACAT1, C16orf46, AGAP9, SLCO1B1, ELF5, MRPL1, CDH12, HSD17B2, PROCR, RB1, PCDHGA12, FLI1, WBP1L, MYRFL, RANBP17, ARL4A, GAS7, PCDHGA11, KCNK4, KCNS3, SPOCK3, CBFA2T3, FSIP2, RSPO1, FAM177A1, ANKRD36, NF1, FAM76B, EFCAB3, ETV6, ELAPOR2, ZNF726, EWSR1, AP2A1, NUP93, FAM193A, PCDHGA10, KMT2A, CCDC102B, DLG2, PEX5L, CANX, PCDHGB6, DAND5, CNTNAP5, LRATD2, PAX5, PCDHGA3, PCDHAC2, NBEA, PCDHGA9, EMP1, CLEC12A, PCDHGA5, JARID2, LIPC, CDH18, KCNMB4, BCR, SP140L, PCDHGC5, TMEM138, YIF1A, COL3A1, GTF2IRD2B, GABRA5, NOL6, COLGALT1, ADGRV1, ZNF638, SMG6, DCLRE1C, PPIAL4D, ANP32B, TADA3, LAIR1, PPIAL4E, PTX4, LYZ, DIRAS3, CMBL, LRRC69, REC114, LAPTM4A, LRRTM4, TMEM273, TRB, TVP23C-CDRT4, PSMG4, ABL1, ASTN2, DNA2, IFITM3, CUBN, FAAH, IL1RAPL1, GNMT, NBPF8, PCDHGA7, KIF1A, MRTFA, GRAMD1B, GTF2IRD2, SLC5A7, PARL, CACNG7, MACROD2, CABLES1, STAG3, YJU2B, SLMAP, TTYH1, NDST3, MAPKBP1, MLLT1, COL28A1, TRIB2, PCDHGB7, LRRC37A, EXOC6, ARID1B, CMTM2, PTK2, LEPR, CAMKK1, DDC, FOXK1, AMBRA1, HBA1, HOXB7, KDM6A, AGAP4, STK3, WDFY3, PUS10, PCDHGC4, STX10, GBF1, MLLT10, THADA, PCDHGB1, TIPIN, KCNJ5, ESRRA, TYW1B, NASP, CLIC5, RPL17, ARHGAP25, FLNC, HSP90AB1, SSBP2, PCNX2, PTPRC, THSD4, LRRC37A2, DPH6, SPRY2, RPL36AL, HTR2C, HLF, CFAP251, JAK2, NAA38, DND1, NKAIN2, CCDC73, AGR3, CPVL, MARCHF1, CCS, SYT1, USP18, CCDC186, YAP1, SLC45A1, GADD45GIP1, GPR137, AKAP12, COPS4, CAPSL, CXCR4, TBC1D13, MET, TP53, SESN3, LEUTX, CPM, HMGB1, MAP4, FPGS
